Paper: PMC9682742
Source: Rummagene, which extracts columns of genes from supplementary tables. Genes are given as human symbols even where the study used another organism, and not in the table's order.

Column: 13073_2022_1139_MOESM1_ESM.xlsx-Supplemental_Table_1-Unnamed_5
Caption: Across the four pediatric genomics research studies, we describe 23 incidental findings in **1**  Additional file 1: Table S1. Incidental genetic findings identified across four study sites conducting genomic testing for pediatric patients (expanded version of Table 1)
Genes (18): MFN2, MITF, CHEK2, SLC6A5, SCN4A, HMBS, SLC7A9, CACNA1A, ABCD1, HOXB13, PRRT2, ATM, COL4A5, FLCN, SLC3A1, MC4R, HFE, ANLN

Column: 13073_2022_Article_1139.nxml--Gene
Caption: Across the four pediatric genomics research studies, we describe **2**  Incidental genetic findings and outcomes identified across four study sites conducting genomic testing for pediatric patientsABCD1ANLNATMCACNA1APMP22, othersCHEK2SLC3A1COL4A5FLCNHFEHMBSHOXB13MC4RMFN2MITFPRRT2SCN4ASLC6A5SLC7A9
Genes (19): MFN2, SLC3A1, PRRT2, SLC6A5, ATM, PMP22, MC4R, MITF, CACNA1A, HOXB13, CHEK2, ABCD1, COL4A5, SLC7A9, FLCN, ANLN, HMBS, HFE, SCN4A
